Paper: PMC5146893
Source: Rummagene, which extracts columns of genes from supplementary tables. Genes are given as human symbols even where the study used another organism, and not in the table's order.

Column: 13059_2016_1109_MOESM2_ESM.xlsx-Table_S5-Unnamed_6
Genes (218): AATF ABCA10 ABCA12 ABCA3 ABCC11 ABCC4 ABO ACMSD AKAP12 AKR1B1 AP4B1 ARHGAP1 ARHGEF10 ARID4A ATRX BIRC6 BMP2K BOD1L1 BRF1 BRINP1 C10orf71 C2CD2 C2orf66 CA9 CACNA1A CAPN6 CCDC69 CCDC82 CEMIP2 CENPF CEP55 CGNL1 CHD2 CLCN7 CLEC3B CNKSR2 COL16A1 COL9A2 COMMD7 COPG1 COPS6 CRB1 CRIM1 CRTAC1 CSN1S1 DDB1 DGAT2 DHX32 DIXDC1 DNAH17 DNAH3 DNAH5 DOCK9 DPH3 DPYS DRC1 DYNC2H1 DZIP1 EEA1 EMCN ENPP1 ENTREP1 EOGT EP400 EPB41 ERBB2 EVC2 FAM13B FBXL7 FLNA FLOT2 FMN2 FMNL1 FUS GABRR1 GFRA1 GGA2 GNB1 GPR158 GRIK4 GUCY1A2 HDAC6 HTRA2 HTRA3 HTRA4 IL16 IQGAP3 ITGA7 ITGAD KCNQ3 KIF5C KIN KPNB1 KRT10 LAMA4 LAMB4 LEPR LRIG3 LRP5 LSM8 MAGI1 MALT1 MAP2K7 MCTP1 MDN1 MFSD2B MMP1 MORC1 MTNR1A MUC4 MYH3 MYLK2 MYOZ1 NAALADL1 NAMPT NCAPD3 NCOA5 NCR1 NDUFA9 NDUFB9 NEK9 NFRKB NHSL1 NLRC4 NME3 NOS1 NPDC1 OSBPL9 OSGEP OTUD4 PCSK6 PEG10 PELP1 PHF21A PHTF2 PIGT PIK3C2G PIK3CA PMEL POMT2 PPA2 PPFIA1 PROSER1 PROX1 PRPS1 PSIP1 PSKH2 PSMB7 PSTPIP1 PTPN21 RAB37 RAB5C RAD54L2 RAPGEFL1 RGP1 RGS7 RNF216 RTEL1 SASH3 SCN9A SDSL SERPINE2 SF3A1 SGIP1 SHISA6 SHROOM2 SIGLEC6 SIN3B SLC16A9 SLC19A3 SLC6A11 SLC6A4 SMPDL3A SNX2 SPATA16 SPATA17 SPTLC2 SPTLC3 STAG2 STARD9 STAT2 STRADB SUPT6H SYCP2 TACC1 TANC1 TBCEL TEAD3 TENM2 TENM3 TGM4 TM7SF2 TMED6 TMEM150A TMEM266 TNKS TP53 TRMT6 TRPV4 U2AF1L4 UBAP1 UBR1 UBR2 UNC13A USP14 USP29 UTP6 VPS37A VPS39 WDR38 WDR49 WRAP53 ZBTB8A ZC3HAV1 ZCCHC14 ZMAT1 ZNF106 ZRANB3
